Gene lists read by software from the paper's tables and supplementary files (Rummagene). Names were converted to human gene symbols, whatever the organism studied; row order is not kept.

Genes (6): AHNAK, CD44, DUSP14, FOXP1, ITGA6, ZNF384
Column: peerj-11-16006-s003.xlsx-AS_Ratio-Symbol
Caption: The raw data of apoptosis, proliferation, invasion, and migration results could be found from **Table S2**  Raw data of cellular phenotype results  Click here for additional data file

Paper: PMC10634331
